Gene lists read by software from the paper's tables and supplementary files (Rummagene). Names were converted to human gene symbols, whatever the organism studied; row order is not kept.

Genes (7): ATF6, CCL2, CD68, DDIT3, GAPDH, HSPA5, MT-CO2
Column: jir-18-8331.nxml-Table_1-Genes

Paper: PMC12206420
